Paper: PMC11536029
Gene lists read by software from the paper's tables and supplementary files (Rummagene). Names were converted to human gene symbols, whatever the organism studied; row order is not kept.

Column: main.nxml-Table_6-Biomarkers
Genes (8): CCL11 CCL13 CCL17 CCL2 CCL22 CCL26 CCL3 CCL4
